Paper: PMC8983046
Gene lists read by software from the paper's tables and supplementary files (Rummagene). Names were converted to human gene symbols, whatever the organism studied; row order is not kept.

Column: elife-77746-fig2-data3.xlsx-Sheet1-Unnamed_1
Caption: expression of numerous genes involved in muscle function and development (Figure 2C and D, **Figure 2—source data 3**)  List of the myogenic genes whose expression level is upregulated by actin-related protein 5 (Arp5) knockdown in RD cells
Genes (14): ACTN3 ATP2A1 CDH15 CDKN1A CKM MEF2B MYBPH MYH7B MYH8 MYL11 MYOG TNNI2 TNNT2 TNNT3
